Paper: PMC7988166
Gene lists read by software from the paper's tables and supplementary files (Rummagene). Names were converted to human gene symbols, whatever the organism studied; row order is not kept.

Column: 41598_2021_86225_MOESM1_ESM.xlsx-Supplementary_table_S1-Supplementary_table_S1_Previously_reported_autosomal_recessive_disorders_in_Japanese_Black_cattle
Caption: recessive disorders have been identified in Japanese Black cattle thus far4–15 (see Supplementary Table **S1**)  Supplementary Information
Genes (10): GFRA1 CLDN16 SLC4A1 IARS1 SLC12A1 FGD3 WFDC1 MOCOS LYST F13A1

Column: 41598_2021_86225_MOESM1_ESM.xlsx-Supplementary_table_S4-Unnamed_1
Caption: recessive disorders have been identified in Japanese Black cattle thus far4–15 (see Supplementary Table **S1**)  Supplementary Information
Genes (7): CLDN16 F13A1 GFRA1 IARS1 LYST FGD3 SLC12A1
